Paper: PMC8164601
Source: Rummagene, which extracts columns of genes from supplementary tables. Genes are given as human symbols even where the study used another organism, and not in the table's order.

Column: 276_2021_Article_2712.nxml--Entry_level
Caption: cases, the first segment of the VA entered the TF of C6 vertebra (Table **1**)  Relationship between VA origin and level of entry the TFLSA originn (%)C3C4C5C6C7
Genes (5): C3, C4A, C5, C6, C7
